Paper: PMC1997217
Source: Rummagene, which extracts columns of genes from supplementary tables. Genes are given as human symbols even where the study used another organism, and not in the table's order.

Column: 1471-2105-8-300.nxml--Sets; 1471-2105-8-300.nxml--Des-criptor_set; 1471-2105-8-300.nxml--Unnamed_2
Caption: thus as a compromise, here we adopted the independent dataset test. The program CDHIT [62-6**4**]  Dataset statistics and prediction accuracies after homologous sequences removal (HSR) at 90% and 70% identity. DS refers to descriptor set, where D1 = amino acid composition; D2 = dipeptide composition; D3 = Moreau-Broto autocorrelation; D4 = Moran autocorrelation; D5 = Geary autocorrelation; D6 = composition, transition and distribution descriptors; D7 = quasi sequence order; D8 = pseudo amino acid composition; D9 = combination of D1+D2; and D10 = combination of D1-D8. Predicted results given as TP (true positive), FN (false negative), TN (true negative), FP (false positive), Sen (sensitivity), Spec (specificity), Q (overall accuracy) and MCC (Matthews correlation coefficient)DSD1D2D3D4D5D6D7D8D9D10
Genes (6): CENPX DIO3 MAB21L3 UBA7 ACKR2 DIO2
